Source: Rummagene, which extracts columns of genes from supplementary tables. Genes are given as human symbols even where the study used another organism, and not in the table's order.

Genes (5): ACSL4, FTH1, GPX4, NCOA4, TFRC
Column: antioxidants-13-00140.nxml-Table_1-Target_Genes

Paper: PMC10886346
